Paper: PMC4342162
Gene lists read by software from the paper's tables and supplementary files (Rummagene). Names were converted to human gene symbols, whatever the organism studied; row order is not kept.

Column: pone.0117713.s005.docx-0-Gene_Symbol
Caption: selected inflammatory mediators in rabbit or human whole blood after incubation with S. aureus (**S3 Table**)  Immune response toward S. aureus in human or rabbit whole blood.Human and rabbit blood results are expressed as an average relative fold change in rabbit or human transcripts expressed by cells in the whole blood co-cultured with 1 x 107 CFU/ml of S. aureus compared to the level of transcripts expression in heparinized blood alone. Gene expression data was obtained using RT2 Profiler PCR Array Rabbit or Human Inflammatory Cytokines and Receptors platform (QIAGEN). Cytokines, which transcript levels changed above 2-fold and were statistically significant are highlighted in bold.(DOCX)  Click here for additional data file
Genes (27): ACTB, AIMP1, CCL2, CCL4, CCR1, CCR3, CCR5, CX3CR1, CXCL13, CXCL8, CXCR1, CXCR2, GAPDH, IFNG, IL15, IL16, IL1A, IL1B, IL1R1, LTA, SPP1, TNF, TNFRSF11B, TNFSF13, TNFSF13B, TNFSF4, VEGFA
